Paper: PMC11425248
Source: Rummagene, which extracts columns of genes from supplementary tables. Genes are given as human symbols even where the study used another organism, and not in the table's order.

Column: ADVS-11-2402913-s001.pdf-18-Gene_Names
Genes (39): KRT2, SLC25A5, HNRNPC, DDX5, HNRNPK, XRCC5, RPS4X, LRRC59, IL2, GAPDH, DSP, PHB1, RPS8, PLEC, XRCC6, YBX3, KRT17, EIF4G1, SYNCRIP, IGF2BP1, PTBP1, MYH9, MYL6, RPL9, SND1, FXR1, IKBIP, PABPC1, KRT16, KRT13, SFPQ, KRT8, HNRNPA1, MYH10, PKM, ENO1, RPS12, RPS3A, G3BP1

Column: ADVS-11-2402913-s001.pdf-19-RPS18
Genes (35): RPL30, SERPINH1, RPS20, PRDX1, RPS28, RPL12, TUBA1C, UPF1, PABPN1, RPS7, RPS19, FAM120A, RPS5, RPL14, RPS14, PHB2, RPS11, MAP4, HNRNPR, RPS15A, NONO, RPL18, ILF2, RPL17, RPL13A, RPS9, HNRNPF, RPL13, RPL7, RPLP0, DHX9, CFL1, RPL10A, RPS13, HNRNPM
